Paper: PMC6195731
Source: Rummagene, which extracts columns of genes from supplementary tables. Genes are given as human symbols even where the study used another organism, and not in the table's order.

Column: 13059_2018_1563_MOESM2_ESM.xlsx-RKO-ensembl_gene_id; 13059_2018_1563_MOESM2_ESM.xlsx-DLD1-ensembl_gene_id; 13059_2018_1563_MOESM2_ESM.xlsx-NCI-H1299-ensembl_gene_id; 13059_2018_1563_MOESM3_ESM.xlsx-Munoz_et_al-ensembl_gene_id
Caption: genes in 3 cancer cell lines [7]. They reported guide RNA sequences with associated log**2**  Table S1, Hit analysis RKO, DLD1 and NCI-H1299 cell lines (XLSX 74 kb)
Genes (154): CDK9, MTHFD1, PPP6C, WDR43, MYB, UBA2, CSNK1A1, WDR73, KMT2D, TTK, PRMT5, ATR, EEF2, SDHA, CLTC, PRKDC, OR1A1, SAE1, COPA, PCNA, TPX2, DDX27, CDK1, BUB3, SATB2, CHD4, CDC37, OR1L4, OR6M1, YAP1, WEE1, MTOR, RACK1, RAPGEF1, FKBP3, MAD2L1, POLR2A, PLK1, CSK, TCF7L2, MDM4, FOSL1, BRD4, VPS28, CKS1B, SFPQ, CCND1, AURKA, DOT1L, EP300, NAMPT, BRD9, NFE2L2, INTS4, SUPT16H, IGF1R, MYC, OR10A5, WDR1, SMARCB1, JUN, RPTOR, RBBP4, MAPK1, SF3B1, KIF11, IDH2, SSRP1, KAT8, ARID1B, WRN, KAT6A, MIOS, FERMT2, HDAC3, WDR77, RPL22L1, KRAS, CTCF, CDK2, SKP2, RAF1, BRAF, EGFR, PSMA3, TOP2A, ARID1A, MED12, VRK1, MRE11, ADAR, CCNE1, PARG, GPX4, PTPN11, SCAP, RAC1, PRPF6, MTHFD2, ANAPC1, HUWE1, CTNNB1, CDK7, OR4X2, PIK3CB, CREBBP, AURKB, TERF2, TAF5L, CHD2, MAFF, PHF5A, SMC2, MDM2, MAFG, RUVBL2, BCL2L1, PRMT1, KEAP1, TP53, CRKL, TSC1, PHIP, OR2M3, OR6K6, PIK3CA, RAD50, VARS1, MAFK, PRKRA, OR11A1, WWTR1, SMARCA4, RUVBL1, FTSJ3, EIF4A3, OR4S1, LONP1, RIOK1, EZH2, FUBP1, CDK4, EED, PAX8, SRSF2, PRPF19, FOXA1, PHB1, MCL1, KDM1A, TBL1XR1, MEN1, SHOC2, VRK2

Column: 13059_2018_1563_MOESM2_ESM.xlsx-RKO-gene_name; 13059_2018_1563_MOESM2_ESM.xlsx-DLD1-gene_name; 13059_2018_1563_MOESM2_ESM.xlsx-NCI-H1299-gene_name; 13059_2018_1563_MOESM3_ESM.xlsx-Munoz_et_al-gene_name
Caption: genes in 3 cancer cell lines [7]. They reported guide RNA sequences with associated log**2**  Table S1, Hit analysis RKO, DLD1 and NCI-H1299 cell lines (XLSX 74 kb)
Genes (155): TBL1XR1, MEN1, FKBP3, HUWE1, MAD2L1, RUVBL2, KDM1A, RACK1, KAT8, SDHA, MYB, TAF5L, PTPN11, SSRP1, CTCF, SATB2, SMARCB1, OR11A1, MED12, CDK4, RAC1, WDR73, ARID1B, HDAC3, EEF2, MTOR, SF3B1, LONP1, PAX8, BRD9, CREBBP, WRN, PHIP, FOSL1, CDK1, PHB1, CDC37, OR10A5, OR6M1, FUBP1, PSMA3, WDR77, KAT6A, KMT2D, HNF1B, CSK, DDX27, MDM2, SKP2, SAE1, SCAP, PLK1, INTS4, AURKB, YAP1, MTHFD2, RBBP4, RAD50, VPS28, TOP2A, CCND1, WDR1, RPTOR, GPX4, MAFK, ATR, RUVBL1, POLR2A, CSNK1A1, VRK1, PPP6C, OR2M3, BCL2L1, PIK3CB, WWTR1, VRK2, CLTC, CTNNB1, OR4X2, NFE2L2, BRAF, PRPF19, JUN, CDK7, FOXA1, OR6K6, CRKL, MYC, PRMT5, SFPQ, SHOC2, EZH2, SMARCA4, MAFF, MCL1, UBA2, BUB3, AURKA, EED, PRMT1, CDK9, CHD4, TP53, RAPGEF1, ANAPC1, SMC2, SRSF2, TCF7L2, IDH2, KIF11, EIF4A3, ADAR, BRD4, OR1L4, FTSJ3, TERF2, PRKRA, TTK, CCNE1, MIOS, PRPF6, EGFR, TSC1, MAFG, CKS1B, COPA, KEAP1, RPL22L1, PIK3CA, ARID1A, CHD2, PCNA, RIOK1, FERMT2, MRE11, PARG, RAF1, MDM4, TPX2, CDK2, DOT1L, WDR43, PHF5A, OR1A1, VARS1, MAPK1, PRKDC, MTHFD1, EP300, WEE1, IGF1R, KRAS, OR4S1, SUPT16H, NAMPT
